Source: Rummagene, which extracts columns of genes from supplementary tables. Genes are given as human symbols even where the study used another organism, and not in the table's order.

Genes (49): ADAMTS10, RUNX1, COL1A1, COL7A1, TGFB2, RARRES2, FBLN5, ADAMTS6, ELN, COL3A1, NID1, MFAP5, MAMDC2, SERAC1, NDNF, COL4A2, POSTN, MFAP2, SPOCK1, SPARC, THBS2, COL5A2, PRSS36, PLAT, ADAMTS12, FBN1, VEGFA, ADAMTS4, LOX, COL10A1, ANXA2, FGF1, COL6A3, COL4A1, MFAP4, CCN2, HAPLN1, MMRN2, MATN3, PXDN, LAMC2, ADAMTS14, LUM, COL4A4, DPT, TNFRSF11B, PODNL1, AMTN, COL5A1
Column: 6913594.f4.docx-0-Extracellular_Matrix
Caption: Table S3: upregulated biological processes and related genes in TGFB1-treated cells using GO analysis  Click here for additional data file

Genes (47): MFAP4, LUM, DMD, SERAC1, LOX, TGFB2, COL6A3, COL5A1, ELN, POSTN, SPARC, COL3A1, DPT, MFAP5, COL7A1, F11R, FGF2, ADAMTS14, COL10A1, PDGFA, JAM2, NF1, MFAP2, FBN1, ANXA2, MATN3, FOXS1, APBB2, COL4A2, CCN2, NID1, COL4A1, RECK, LRP4, ADAMTS4, PXDN, COL4A4, HAPLN1, NRXN1, CDH1, COL1A1, GREM1, NDNF, COL5A2, LAMC2, FBLN5, TNFRSF11B
Column: 6913594.f4.docx-0-Extracellular_matrix_Organization
Caption: Table S3: upregulated biological processes and related genes in TGFB1-treated cells using GO analysis  Click here for additional data file

Genes (44): ADAMTS14, ELN, COL4A2, MMRN2, COL7A1, COL4A1, CCN2, LOX, PODNL1, MFAP2, MFAP4, COL5A1, THBS2, ADAMTS10, LAMC2, PRSS36, DPT, FBN1, MATN3, HAPLN1, MFAP5, COL4A4, COL3A1, VEGFA, AMTN, SPARC, FGF1, ANXA2, ADAMTS6, COL10A1, ADAMTS12, MAMDC2, TNFRSF11B, FBLN5, LUM, RUNX1, SPOCK1, COL5A2, NID1, POSTN, ADAMTS4, PXDN, COL6A3, COL1A1
Column: 6913594.f4.docx-0-Protienaceous_Extracellular_Matrix
Caption: Table S3: upregulated biological processes and related genes in TGFB1-treated cells using GO analysis  Click here for additional data file

Genes (981): SCN2A, KRTAP9-1, UTP20, MAP7D3, KEL, KCNN2, OASL, PTPN22, ZMYND8, ROR1, HYDIN, POLA1, OSCP1, DUSP4, ARMC2, DHX37, TMEM229B, HMBS, AK5, AP1M2, SART1, GEMIN5, PAFAH1B3, SLA, PLXNA4, DGKG, IFIT2, SCN1A, BANK1, ADRA1B, LGALS9C, YJU2, IL4I1, TSPAN10, PPL, UBA7, CLCA2, DUS3L, LBP, HOPX, CPA6, MCOLN2, GSC, GGT5, TMEM255B, ANKEF1, PDE1B, ZNF584, IL36B, ST6GALNAC4, DYNC2H1, NFE2, ITPA, ZFAT, FRMD4A, DBNDD1, FSIP1, FAM81A, CIITA, EMP2, ADM, TLE1, FAM120A, PAPPA, PLCD4, MFN2, SRSF2, OLFML2A, MCF2, FANCA, LETM1, E2F2, MEST, IFI27, RIMBP3, TEX22, ARHGEF3, FCGRT, NHERF1, IPO4, ACVR1C, PREX1, GGTLC2, LRRN4CL, HSD11B1, SCIN, PDE10A, CNTNAP3B, PLA2G4A, SLC16A12, IER5L, LRFN5, CALN1, GPNMB, GEMIN4, FMO3, PHEX, TENT5A, CCDC149, NEK11, ISM1, FER1L6, IDO1, SPHK2, CHRNA10, LRR1, IRF7, SCG2, SIRPG, EPHA4, LY6K, PSG1, PTGFR, WDR86, TMEM71, KCNIP3, SLC14A1, TCP11, METRN, BST2, SCARA3, AKR1C1, FSTL5, DIS3L, UBAP2, AP1S3, WDHD1, SMAD6, KPTN, PNLIPRP3, UBXN8, MRPS12, APLN, C1QBP, MTHFD2L, SEMA4F, NCR3LG1, CITED2, SRRT, ATP8B4, FOXD4, NUDT16, MRM1, HPS1, FERMT1, PHPT1, SLC22A23, LAMA3, FJX1, HSPA8, CCDC177, PATL2, MSRA, ANXA10, IFI30, KIT, ZNF326, EIPR1, SFXN5, CD248, SLC25A10, NTHL1, PARP1, MSRB1, KCNK2, DECR2, TIMM13, PHRF1, ZNF575, TNFSF13B, ZNF462, TNS2, DDX56, PNKD, DNAH11, ACP5, BOP1, RAB38, TCN2, SBSN, MAPKBP1, ZNF771, ABCC6, KLHL41, MCM2, CFAP251, PNPO, POLR3H, HSPH1, SPATA13, IP6K1, SLC37A2, PRUNE2, PRMT7, C12orf60, ANKRD30A, PC, CDK5RAP2, RBL1, ELOVL3, PCDHGB2, LARP4, OAF, LRRC36, CH25H, RIPOR3, CARD10, TGM2, FMO4, GCAT, FOXF1, LGALS9, ABCB9, LRRC32, FGD4, FBLN1, PLIN2, SVEP1, CHLSN, NAT10, CYB561, WDR81, TP53RK, GCLM, ITGA7, LPCAT3, C19orf47, KIAA1217, CLXN, ZNF608, AGFG2, ADGRF4, CAT, SPAG16, GMDS, CFH, CYFIP2, LZTS1, FBLN7, AKR1C3, ATAD3A, SLAMF7, FAM20C, MAST4, CAPN3, CCDC190, ZNF576, TBCD, SFTPB, RPP30, MAMSTR, PPARGC1B, NDUFB7, FGF5, RPA1, BDH1, CDCA7, KCNJ15, HLA-DRA, EFNB1, KYNU, CCDC157, ANGPTL4, ZG16B, RAB36, IFIT1, CCN5, RDH5, FLAD1, PRR13, SECTM1, PYCR3, PDSS1, SLC5A11, SAMD12, RGS4, PLEKHG5, FPR2, FBXO6, POLE4, GTF3C4, PIERCE1, PECAM1, IL6R, TFEC, WRAP53, RILP, AHR, SUSD2, PPAT, SH2D5, DHODH, ARAP2, CNTN5, DPP4, C1GALT1C1, SV2B, ZNF670, POLR3G, CXCL6, EEPD1, VWCE, ADAT3, MX2, SH3TC2, RBM14, APEX2, SETMAR, CCDC69, COQ2, CYP1B1, TMEM140, SULF1, MEDAG, PES1, DCN, SGO1, CA11, CCL3, BRME1, FAR2, COL8A2, PQBP1, EVI2A, DNAAF11, LYPD6, ARSL, SELENOP, HLA-DRB1, TTC9B, POMZP3, C5AR1, ELOVL6, TMA7, TRAF3IP2, CTNND2, LCE2D, GPAA1, CCDC86, HLA-DOA, ALG1, GPD2, EBF1, LRCH2, SIX2, MSI2, COL18A1, DHRS9, PINX1, HLA-DMA, CFAP206, SLC26A4, FAM111B, HSPA1B, CENPP, REEP6, MYBBP1A, EBF2, FXYD3, ENTPD3, ALG3, HELLS, COMMD4, NOSIP, GLIS1, HLA-DPA1, NAXE, WDR4, CPNE7, RRS1, TMCO4, MDN1, ASIC1, CCL7, MYOF, NFIA, TLR1, C19orf53, INKA2, IFI44, ECE2, ID2, CEND1, MFNG, PSG8, C8orf44-SGK3, CDCP1, OSGIN1, CFB, MAN1A1, PDE7B, PDE4DIP, C2orf72, PBLD, STAR, MYBPH, POLD3, SPOCK2, CCL26, ST3GAL5, SLC5A6, CABLES1, CPA3, MATN2, PLEKHG4, SOD2, SMIM10, PRRT3, LRRK2, PTPRG, CREG1, ANKRD35, SLC44A1, FAH, THOP1, MX1, COX14, EBF3, ADGRG1, ESR1, HSPA1A, ECI2, IL17RC, CLN6, CYBA, ROS1, RARRES1, TENT5B, TJP2, NR1H3, KRT19, COXFA4L3, SCARB1, SDR39U1, SLC40A1, LRRC39, HLA-A, CCL2, MON1A, AOX1, CAPN14, THNSL1, CCDC18, CREB3L4, ANGPT1, CCDC51, SPP1, PSCA, SLC2A5, WDR77, DNAAF19, HMOX1, LAMA4, MRPL12, SAMSN1, IGFBP1, TLR3, SPINK4, TLCD1, HYPK, MAN1C1, ARSG, SNED1, IYD, COLEC12, ENTREP2, ASB5, ELFN2, POLR3B, ARHGAP22, VAV3, RTN4RL1, PTGES, AHNAK2, ST6GALNAC6, MAGEA12, AGT, PLAAT3, SLC15A3, MMP3, PRR19, ADAMTS15, MTHFD1, FOXB1, DHX34, GPR143, OAS3, SPIRE2, BHLHE41, SHLD1, RTP4, EXOC7, GRPR, WDR90, ARMC6, FST, RAB7B, HSD17B2, CRYM, SHANK2, ABCC10, ASB2, OMD, AQP9, BATF, YBX1, FLVCR2, CLEC3B, CYB5D1, POR, C15orf62, C11orf87, PKP3, ALDH18A1, CISD1, ZDHHC14, GPER1, SLC2A11, LIG1, KAZALD1, OSBPL1A, TELO2, PRKAR1B, MCM3, PROCR, SMOC1, TRAPPC2L, GPD1L, GSG1, OLFML1, C10orf90, MTG2, CNTNAP3, ADAMTS1, ZP1, ITGA10, CLDN23, KLRC3, SLC12A8, SLC38A12, CPXM2, KRTAP1-5, SPATS1, CCRL2, CCDC181, LSR, TMEM201, CAMK1G, PLEKHA6, PROS1, LEPR, CENPO, TSEN2, PCDH9, FAM107A, NPRL3, SHROOM4, EBPL, OR7G1, SLC18B1, GBA1, KCNJ2, CNDP1, SLC25A19, MGST1, MANF, MCRIP2, GAS1, ACTL8, RFX8, GBP4, PM20D2, LAMTOR4, TIMM21, TMTC1, KRT18, NR2F1, ZPLD1, ANK1, AKR1B10, USP20, TMEM26, CCL3L3, CACNA2D3, RANBP17, BAHD1, PPARG, PPARGC1A, DNAAF5, SMARCD3, ATP8A1, IL18R1, CRIP3, NCAPH2, NPB, KAZN, PPIF, IFI6, C4B, DHX9, GUCY1A1, CSRP3, CD38, ARMH1, NLGN1, IGFLR1, PLPPR4, NR4A2, NAA16, TBC1D8, P3H2, HOXA5, TMEM171, CDO1, VCP, GDF5, ESPNL, KCNMA1, INMT, DSEL, GRM1, ITGAX, ABCB5, SLC38A10, TEDC1, VSNL1, AKR1B1, SPRY1, PARD6A, CARD6, SYNE2, ADPGK, PIDD1, CTRL, BATF3, SELPLG, IVD, GJD3, DEF8, IDNK, H2BW1, ACSL1, UBE2D4, MRAP2, NAGPA, PSEN2, UNG, DNAI3, CNPY2, ZBTB20, F2RL1, PAQR4, GNAL, LPIN1, VIT, PRR22, HERC6, TNFSF10, C1QTNF4, DMKN, HLA-DMB, OAS1, RNASEH2A, TAS2R50, B9D2, TBC1D4, SQOR, PARP14, MYH3, ALDH3A2, COL21A1, BMP6, KIAA0319L, NDUFV1, TBXAS1, MMP24, DDC, SNTG1, XRCC3, APOL1, SDF2L1, DCBLD2, C10orf95, RETREG1, MEOX2, CD320, PHF3, TRIML2, CXCL1, FOXG1, HLA-DRB3, METTL1, ZNF385D, DPCD, CDC45, CMTM7, C1R, FAM20A, B3GALNT1, CMBL, RGS18, FICD, DCDC2, ADORA2B, TCOF1, DNAJC30, CEP162, PLPP3, SCAP, TMEM132B, SOD3, IFITM1, ADAMTSL1, IFIH1, ATP5MC1, ORC1, PCDH7, DNAI4, NUDT16L1, ACACB, EPHX1, GIMAP6, FRAS1, BMP4, NPAS2, ATR, SPTLC3, RNF213, LSAMP, CDH6, C1QTNF1, ZNF837, HLA-DQB1, ATIC, CBR1, PRAG1, DCTPP1, CNKSR3, CD14, NETO2, TMT1A, DMBT1, BBOX1, SERPINB2, TCEAL1, FAM161A, MTG1, TIMP4, SCN2B, HLA-DRB4, SCN3A, FAHD1, TTLL12, ILF3, KCNQ3, EPB41L4B, TMT1B, PCLO, PIP, OSBPL2, AKR1B15, FHOD1, DPY19L3, PLTP, PTGER2, BAIAP2, GAS6, TM4SF4, IDO2, ABHD14A, FGF7, SYTL2, MILR1, STEAP3, TEDC2, SEMA3A, CD36, AKAP12, CCDC170, PEG10, URB1, MRPL46, SGSH, DYDC2, MAP2K6, ZC3H3, GPX1, CYTL1, AQP11, HLA-DPB1, LRRC20, GCHFR, FBXO15, KHDC1, CHI3L2, MME, SCLY, ZWINT, PLIN4, SEMA5A, SLC48A1, ANXA9, C3, GAMT, ACOX2, KLF15, ZNF341, LAGE3, SELL, PLEKHM1, SFRP1, AMBP, CHAC2, ACTG2, CDCA3, GALR3, CYTIP, PTX3, TEX101, MALRD1, NRROS, LAIR1, PCDH18, TRABD2A, PLAC9, TGM7, CRELD2, LYPD1, KCNE3, CHAF1B, CSGALNACT1, MED1, COL4A6, GPR162, DENND2A, MPV17L2, IGFBP6, MAP2K3, NCDN, MMP23B, SLC27A5, ISG15, HPSE, RITA1, MCM5, APOE, PF4V1, DNLZ, ZNF219, DGAT2, LCE2A, VMO1, MAT1A, PTPRQ, NMT2, OAS2, IRF1, PLEKHS1, ENPP2, EVI2B, SLC43A3, GRK5, ATOH8, CXCL2, CCR1, IL17D, GPATCH1, PHF19, FTL, CXCL14, PROM2, KCND2, ATAD3B, SLC16A9, TST, SPTA1, TYRP1, NPHP1, SLC19A1, GALNT16, CFI, POLR3K, CPB1, HCN2, FHIT, SGPP2, MIPEP, GMPR, RYR2, GPR39, C1GALT1, LINS1, GATD1, AKR7A3, FDXR, PAXIP1, PSG9, CYB561D2, NOL6, ADAM15, TXLNB, GPRC5A, TPCN1, SERPIND1, PCYT2, OXR1, CEP250, MRPL11, CTSA, LARS2, S1PR1, TIPIN, IL1R1, VSIG4, ABCA6, SAMD3, MRGPRF, GALNT15, FMO5, CDHR3, GFPT2, C14orf132, SLC16A6, PCK1, HDDC3, HLA-DRB5, SERPINF1, RNFT2, TGFBR3, NALF1, IGFBP4, THSD7A, IFI44L, STAT1, NTNG2, ADAM22, AMY1C, CEMIP, VNN1, ZFHX4, RBKS, RPUSD1, BAALC, PASK, ENOX1, CTSC, PCSK1, ERG28, BRI3BP, EEF1AKMT1, ADAMTSL5, COL6A2, STRIP2, ADA, CEP44, ABCA8, ANGPTL5, CCDC102B, SCFD2, CES1, SELENBP1, LUC7L, ADH1A, ITIH4, PLAAT4, HLA-DQA1, UFSP1, SLIT2, DYNC1H1, PDGFRA, KLRC4, FMO2, ZNF423, KLHL21, RAB27B, ANO2, SHBG, CCK, SYN2, NR6A1, MYPN
Column: 6913594.f2.xlsx-S_TABLE1_ALL_ENTITIES_TG1_v-GeneSymbol
Caption: Table S1: whole genome microarray mRNA data showing gene ENTITIES for TG1 versus CNT DOWN 1298 genes  Click here for additional data file

Genes (7): ADIPOQ, LPL, PPARG, GAPDH, GTF3A, ALPL, BGLAP
Column: 6913594.f8.docx-0-Gene_Name
Caption: Table S7: real-time PCR human primer sequences used in this study  Click here for additional data file

Paper: PMC5832166 (part 2 of 2)
